Paper: PMC12063249
Source: Rummagene, which extracts columns of genes from supplementary tables. Genes are given as human symbols even where the study used another organism, and not in the table's order.

Column: 12864_2025_11650_MOESM2_ESM.xlsx-Sheet1-Table_S1_Quantitative_primer_sequences
Genes (14): ACTB, HACD2, PYCR1, SDS, MAT2A, PSPH, SCD, PPARG, PFKL, FABP4, FASN, LPL, PC, FADS2
